Source: Rummagene, which extracts columns of genes from supplementary tables. Genes are given as human symbols even where the study used another organism, and not in the table's order.

Genes (26): EZH2, JARID2, JMJD1C, JMJD6, KDM1A, KDM1B, KDM2A, KDM2B, KDM3A, KDM3B, KDM4A, KDM4B, KDM4C, KDM4D, KDM5A, KDM5B, KDM5C, KDM5D, KDM6A, KDM6B, KMT2A, KMT2C, PRDM9, SETD7, SMYD3, UTY
Column: pone.0024023.s008.xls-NormalizedLog2Expression-Unnamed_0; pone.0024023.s008.xls-Cluster_3-Unnamed_0; pone.0024023.s004.xls-Average_Log2_expression-HDM_HMT
Caption: lung cancer-derived cell lines, and varying numbers of cell lines from 16 other tissues (**Table S6**)  Normalized gene expression values (log2) of HDM and HMT in human cancer cell lines (GSK database). (XLS)  Click here for additional data file

Genes (22): JARID2, JMJD1C, JMJD6, KDM1A, KDM1B, KDM2A, KDM2B, KDM3A, KDM3B, KDM4A, KDM4B, KDM4C, KDM4D, KDM5A, KDM5B, KDM5C, KDM5D, KDM6A, KDM6B, PRDM9, SMYD3, UTY
Column: pone.0024023.s008.xls-Probes_selected-List_of_probes_got_selected_used_for_GSK_cancer_cell_line_data-set_Affy-Hg_U133_Plus2_array

Genes (25): EZH2, JMJD1C, JMJD6, KDM1A, KDM1B, KDM2A, KDM2B, KDM3A, KDM3B, KDM4A, KDM4B, KDM4C, KDM4D, KDM5A, KDM5B, KDM5C, KDM5D, KDM6A, KDM6B, KMT2A, KMT2C, PRDM9, SETD7, SMYD3, UTY
Column: pone.0024023.s011.xls-Hematolpoietic_cell_Lines-Table_S9a_Correlation_coefficient_of_HDM_and_HMTs_in_Hematopoietic_system_cell_lines; pone.0024023.s011.xls-Lung_Cell_Lines-Table_S9b_Correlation_coefficient_of_HDM_and_HMTs_in_Lung_cell_lines; pone.0024023.s011.xls-Colon_Cell_Lines-Table_S9c_Correlation_coefficient_of_HDM_and_HMTs_in_Colon_cell_lines
Caption: and/or HMT co-regulation in human cancer. We computed pair-wise associations among HDMs and HMTs (**Table S9**)  Correlation coefficient of HDM and HMT expression values in human cancer cell lines (GSK database). (XLS)  Click here for additional data file

Genes (25): JARID2, JMJD1C, JMJD6, KDM1A, KDM1B, KDM2A, KDM2B, KDM3A, KDM3B, KDM4A, KDM4B, KDM4C, KDM4D, KDM5A, KDM5B, KDM5C, KDM5D, KDM6A, KDM6B, KMT2A, KMT2C, PRDM9, SETD7, SMYD3, UTY
Column: pone.0024023.s011.xls-Hematolpoietic_cell_Lines-Unnamed_1; pone.0024023.s011.xls-Lung_Cell_Lines-Unnamed_1; pone.0024023.s011.xls-Colon_Cell_Lines-Unnamed_1

Genes (6): EZH2, KMT2A, KMT2C, PRDM9, SETD7, SMYD3
Column: pone.0024023.s007.xls-Sheet1-GeneSet-A
Caption: anti-correlation. The PCC values for (C) and (D) are provided in Tables S4 and **S5**  Correlation coefficient of expression values of KDM5A and H3K4 HMTs in normal human tissues (GeneAtlas). (XLS)  Click here for additional data file

Genes (6): KDM5A, KMT2A, KMT2C, PRDM9, SETD7, SMYD3
Column: pone.0024023.s007.xls-Sheet1-GeneSet-B

Paper: PMC3160334
